Gene lists read by software from the paper's tables and supplementary files (Rummagene). Names were converted to human gene symbols, whatever the organism studied; row order is not kept.

Genes (11): CARD8, DOCK8, HYOU1, MS4A1, NOD2, STAT3, STING1, TAOK2, TMPRSS15, TNFRSF11A, TNFRSF6B
Column: media-1.pdf-3-Gene

Paper: PMC11343163
